Paper: PMC9596791
Source: Rummagene, which extracts columns of genes from supplementary tables. Genes are given as human symbols even where the study used another organism, and not in the table's order.

Column: fgene-13-989565.nxml--TNBC_vs_normal
Caption: subtypes (Figure 9). TFs that were meaningful in breast cancer development are shown in **Table 2**  Transcription factor enrichment analysisCLOCKFOXM1RELABACH1SOX2EOMESAR
Genes (14): E2F4, E2F1, SMAD4, PPARA, AR, KDM6A, FOXM1, CHD1, RELA, CLOCK, AHR, E2F7, WT1, BACH1

Column: fgene-13-989565.nxml--Her2_vs_normal
Caption: subtypes (Figure 9). TFs that were meaningful in breast cancer development are shown in **Table 2**  Transcription factor enrichment analysisCLOCKFOXM1RELABACH1SOX2EOMESAR
Genes (14): RELA, FOXA1, ESR2, RUNX1, SOX2, FOXM1, CLOCK, BACH1, NR3C1, AR, PIAS1, ARNT, POU3F2, ZNF217

Column: fgene-13-989565.nxml--Luminal_A_vs_normal
Caption: subtypes (Figure 9). TFs that were meaningful in breast cancer development are shown in **Table 2**  Transcription factor enrichment analysisCLOCKFOXM1RELABACH1SOX2EOMESAR
Genes (9): WT1, SOX2, ZNF217, CLOCK, AR, ESR1, RELA, FOXM1, AHR

Column: fgene-13-989565.nxml--Luminal_B_vs_normal
Caption: subtypes (Figure 9). TFs that were meaningful in breast cancer development are shown in **Table 2**  Transcription factor enrichment analysisCLOCKFOXM1RELABACH1SOX2EOMESAR
Genes (7): FOXM1, AR, EOMES, BACH1, RELA, SOX2, CLOCK
